Gene lists read by software from the paper's tables and supplementary files (Rummagene). Names were converted to human gene symbols, whatever the organism studied; row order is not kept.

Genes (41): MAP4K4, RRM1, CD38, CCDC90B, PIDD1, GAL3ST4, CROT, ASCC3, IRAG2, HLA-B, GLS2, ITM2B, SORL1, CCNG1, AMZ2, RAD51C, LIF, NME1, BIK, TNFSF4, TNFRSF10B, DDB2, AEN, TRIM22, TUBG1, HERC5, TSGA10, CPSF1, ZMAT3, FDXR, XPC, TOB1, GADD45A, FAS, REV3L, PRKAB1, TRIAP1, SESN1, SLC7A6, TRAF3IP2, CDKN1A
Column: gb-2006-7-3-r25.nxml--Gene_symbol
Caption: the M score and sensitivity Z score threshold applied. At thresholds of M < **1**  Top 50 genes predicted by hidden variable dynamic modeling to be p53 regulated, ranked by sensitivity Z scoreDDB2CD38FDXRFLJ22457TRIM22CROTGLS2LRDDHERC5CCNG1BIKASCC3SESN1WIG1TNFRSF10BC6orf4CDKN1AEI24/PIG8MAP4K4LRMPXPCTNFSF4CPSF1PRKAB1TOB1P53CSVSORL1FASRRM1AMZ2GAL3ST4GADD45AFLJ11259HLA-BTSGA10MDS025TP53AP1LIFISG20L1ITM2BREV3LNME1TUBG1SLC7A6RAD51C

Paper: PMC1557743
